Gene lists read by software from the paper's tables and supplementary files (Rummagene). Names were converted to human gene symbols, whatever the organism studied; row order is not kept.

Genes (12): YWHAZ, RPL30, ACTN1, H1-5, BUB3, DNM2, PRPF19, SF3B3, RBBP4, SNRPN, HNRNPU, HNRNPR
Column: oncotarget-08-77061-s003.xlsx-Cellular_Components-Unnamed_136
Caption: replication fork and the cytoskeletal regulatory Arp2/3 and CCT complexes (Supplementary Figure 2A and **Supplementary Table 2**)

Genes (12): RPL35, NCBP2, G3BP1, HNRNPA2B1, FEN1, SF3B2, H1-5, RPL32, MRTO4, SF3B1, HNRNPR, HNRNPU
Column: oncotarget-08-77061-s003.xlsx-Cellular_Components-Unnamed_137
Caption: replication fork and the cytoskeletal regulatory Arp2/3 and CCT complexes (Supplementary Figure 2A and **Supplementary Table 2**)

Genes (12): SSRP1, SORBS2, PRPF19, MCM3, RPL27A, STK38, MRTO4, RPL30, ACTN1, PFKM, HNRNPU, PSMA2
Column: oncotarget-08-77061-s003.xlsx-Cellular_Components-Unnamed_138
Caption: replication fork and the cytoskeletal regulatory Arp2/3 and CCT complexes (Supplementary Figure 2A and **Supplementary Table 2**)

Genes (12): SET, PSMA1, HNRNPR, MRTO4, SHMT2, PSMA2, SNRPD1, CCT6A, RPL31, SF3B1, RPS15A, RBBP7
Column: oncotarget-08-77061-s003.xlsx-Cellular_Components-Unnamed_139
Caption: replication fork and the cytoskeletal regulatory Arp2/3 and CCT complexes (Supplementary Figure 2A and **Supplementary Table 2**)

Genes (12): HNRNPU, RPL34, EIF5B, RPL32, ARPC1B, RPL36, MCM3, PSMA1, PA2G4, PDS5A, MCM4, RPL30
Column: oncotarget-08-77061-s003.xlsx-Cellular_Components-Unnamed_140
Caption: replication fork and the cytoskeletal regulatory Arp2/3 and CCT complexes (Supplementary Figure 2A and **Supplementary Table 2**)

Genes (11): SORBS2, APEX1, MRTO4, SNRPD2, RPL38, NUCLEOLIN, RPS4X, TRIM28, PA2G4, SET, TRIM33
Column: oncotarget-08-77061-s003.xlsx-Cellular_Components-Unnamed_141
Caption: replication fork and the cytoskeletal regulatory Arp2/3 and CCT complexes (Supplementary Figure 2A and **Supplementary Table 2**)

Genes (12): ARPC1B, PSMA4, RPL26, BUB3, SNRPA, MCM5, RPL32, RBBP7, TOP1, PRPF19, RPL31, TRIM33
Column: oncotarget-08-77061-s003.xlsx-Cellular_Components-Unnamed_142
Caption: replication fork and the cytoskeletal regulatory Arp2/3 and CCT complexes (Supplementary Figure 2A and **Supplementary Table 2**)

Genes (12): ACTB, PA2G4, NUCLEOLIN, YWHAB, PSMA4, SNRPA, AKAP8, SORBS2, RPL30, RPL34, SND1, GTF2I
Column: oncotarget-08-77061-s003.xlsx-Cellular_Components-Unnamed_143
Caption: replication fork and the cytoskeletal regulatory Arp2/3 and CCT complexes (Supplementary Figure 2A and **Supplementary Table 2**)

Genes (11): RPL27, SNRPA, RPL31, EML4, SNRPE, SET, MSH6, PYM1, EDF1, RUVBL2, WDR11
Column: oncotarget-08-77061-s003.xlsx-Cellular_Components-Unnamed_144
Caption: replication fork and the cytoskeletal regulatory Arp2/3 and CCT complexes (Supplementary Figure 2A and **Supplementary Table 2**)

Genes (12): RUVBL1, ARCN1, RPL32, CPOX, RPL24, MVK, AKAP8, ACTL6A, EDF1, LRPPRC, SSRP1, RPL34
Column: oncotarget-08-77061-s003.xlsx-Cellular_Components-Unnamed_145
Caption: replication fork and the cytoskeletal regulatory Arp2/3 and CCT complexes (Supplementary Figure 2A and **Supplementary Table 2**)

Genes (12): RBM39, EIF4A1, HMGB1, SORBS2, SNRPE, TCP1, TRIM25, WDR11, EIF1, AKAP8, HSD17B4, MVK
Column: oncotarget-08-77061-s003.xlsx-Cellular_Components-Unnamed_146
Caption: replication fork and the cytoskeletal regulatory Arp2/3 and CCT complexes (Supplementary Figure 2A and **Supplementary Table 2**)

Genes (12): AKAP8, BUB3, SNRPE, ILF3, RPS27A, LRPPRC, RUVBL2, USP7, RPL31, ACTL6A, HMGB2, SHMT2
Column: oncotarget-08-77061-s003.xlsx-Cellular_Components-Unnamed_147
Caption: replication fork and the cytoskeletal regulatory Arp2/3 and CCT complexes (Supplementary Figure 2A and **Supplementary Table 2**)

Genes (12): YWHAE, HSD17B4, HMGB1, SNRPE, LRPPRC, FEN1, RPL34, YWHAZ, GLUD1, RUVBL1, RPL36AL, PDS5A
Column: oncotarget-08-77061-s003.xlsx-Cellular_Components-Unnamed_148
Caption: replication fork and the cytoskeletal regulatory Arp2/3 and CCT complexes (Supplementary Figure 2A and **Supplementary Table 2**)

Genes (12): TRIM28, RPL28, SNRPB2, BUB3, RPL35A, HSD17B4, LRPPRC, SSRP1, SRP9, MGMT, HMGB1, HMGB2
Column: oncotarget-08-77061-s003.xlsx-Cellular_Components-Unnamed_149
Caption: replication fork and the cytoskeletal regulatory Arp2/3 and CCT complexes (Supplementary Figure 2A and **Supplementary Table 2**)

Genes (12): GLUD1, GAPDH, HMGB1, PNPT1, YWHAZ, FKBP3, RPL26, SHMT2, ACTN4, FEN1, CPT1A, HDLBP
Column: oncotarget-08-77061-s003.xlsx-Cellular_Components-Unnamed_150
Caption: replication fork and the cytoskeletal regulatory Arp2/3 and CCT complexes (Supplementary Figure 2A and **Supplementary Table 2**)

Genes (10): SSRP1, CNBP, PDS5A, HDLBP, GEMIN7, HNRNPA2B1, RPL27, RPL29, RPL35, SNRPB2
Column: oncotarget-08-77061-s003.xlsx-Cellular_Components-Unnamed_151
Caption: replication fork and the cytoskeletal regulatory Arp2/3 and CCT complexes (Supplementary Figure 2A and **Supplementary Table 2**)

Genes (12): SYCP2, ACTN1, HMGB2, PRKDC, SHMT2, RPL27A, UBTF, PNPT1, APEX1, RPL24, CNBP, TRIM28
Column: oncotarget-08-77061-s003.xlsx-Cellular_Components-Unnamed_152
Caption: replication fork and the cytoskeletal regulatory Arp2/3 and CCT complexes (Supplementary Figure 2A and **Supplementary Table 2**)

Genes (11): BUB3, HNRNPL, HMGB2, RPL26, RPL23, EEF2, GLUD1, ILF3, PRKDC, RPL36, PDS5A
Column: oncotarget-08-77061-s003.xlsx-Cellular_Components-Unnamed_153
Caption: replication fork and the cytoskeletal regulatory Arp2/3 and CCT complexes (Supplementary Figure 2A and **Supplementary Table 2**)

Genes (12): SYCP2, SF3B3, RPL28, RPS15A, HNRNPR, FEN1, ILF2, YWHAB, SNRPB2, HNRNPK, TRIM28, GLUD1
Column: oncotarget-08-77061-s003.xlsx-Cellular_Components-Unnamed_154
Caption: replication fork and the cytoskeletal regulatory Arp2/3 and CCT complexes (Supplementary Figure 2A and **Supplementary Table 2**)

Genes (12): SF3B2, HNRNPL, SMC4, RPL22, SNRPB2, RPL36, HNRNPU, PNPT1, ARPC3, ACTB, RPL26, RPL27
Column: oncotarget-08-77061-s003.xlsx-Cellular_Components-Unnamed_155
Caption: replication fork and the cytoskeletal regulatory Arp2/3 and CCT complexes (Supplementary Figure 2A and **Supplementary Table 2**)

Genes (11): RPL29, HNRNPUL1, RPL38, TCP1, YWHAB, PNPT1, HNRNPK, PSMA2, RPL7, ACLY, RPA1
Column: oncotarget-08-77061-s003.xlsx-Cellular_Components-Unnamed_156
Caption: replication fork and the cytoskeletal regulatory Arp2/3 and CCT complexes (Supplementary Figure 2A and **Supplementary Table 2**)

Genes (11): SF3B3, STIP1, PRPF19, SFPQ, RPL24, RPL27, RPL6, PSMA1, SHMT2, UBTF, ARPC3
Column: oncotarget-08-77061-s003.xlsx-Cellular_Components-Unnamed_157
Caption: replication fork and the cytoskeletal regulatory Arp2/3 and CCT complexes (Supplementary Figure 2A and **Supplementary Table 2**)

Genes (12): RPL26, SF3B2, TRIM25, RPL23, RPL21, SYCP2, ACLY, RPL9, STIP1, SF3B1, RPL7, ARPC1B
Column: oncotarget-08-77061-s003.xlsx-Cellular_Components-Unnamed_158
Caption: replication fork and the cytoskeletal regulatory Arp2/3 and CCT complexes (Supplementary Figure 2A and **Supplementary Table 2**)

Genes (12): DNM2, ILF3, HNRNPL, PA2G4, RPA1, SET, ILF2, RPL24, RPL6, HNRNPF, YWHAB, SYCP2
Column: oncotarget-08-77061-s003.xlsx-Cellular_Components-Unnamed_159
Caption: replication fork and the cytoskeletal regulatory Arp2/3 and CCT complexes (Supplementary Figure 2A and **Supplementary Table 2**)

Genes (12): RPL9, PSMA4, HNRNPL, RPL13A, NCBP2, NPM1, YWHAE, HNRNPK, RPL27, SORBS2, TRIM25, PRPF19
Column: oncotarget-08-77061-s003.xlsx-Cellular_Components-Unnamed_160
Caption: replication fork and the cytoskeletal regulatory Arp2/3 and CCT complexes (Supplementary Figure 2A and **Supplementary Table 2**)

Genes (11): EDF1, RPL28, HNRNPK, PSMB1, SF3B1, RPL8, ILF3, WDR11, STK38, RPL22, HNRNPF
Column: oncotarget-08-77061-s003.xlsx-Cellular_Components-Unnamed_161
Caption: replication fork and the cytoskeletal regulatory Arp2/3 and CCT complexes (Supplementary Figure 2A and **Supplementary Table 2**)

Genes (12): CPT1A, RPL30, NPM1, ACTL6A, RPL21, SNRPD1, RPL3, PSMB1, RPL24, RPL9, YWHAE, MVK
Column: oncotarget-08-77061-s003.xlsx-Cellular_Components-Unnamed_162
Caption: replication fork and the cytoskeletal regulatory Arp2/3 and CCT complexes (Supplementary Figure 2A and **Supplementary Table 2**)

Genes (12): HNRNPF, AKAP8, RPL8, HNRNPD, GEMIN7, RPL28, RPL9, SNRPD2, RPL29, SET, PSPC1, ACLY
Column: oncotarget-08-77061-s003.xlsx-Cellular_Components-Unnamed_163
Caption: replication fork and the cytoskeletal regulatory Arp2/3 and CCT complexes (Supplementary Figure 2A and **Supplementary Table 2**)

Genes (12): RPL3, SNRPE, TOP1, HNRNPF, RPL32, DDX3Y, CPT1A, RPL5, SPTAN1, YWHAG, YWHAE, APEX1
Column: oncotarget-08-77061-s003.xlsx-Cellular_Components-Unnamed_164
Caption: replication fork and the cytoskeletal regulatory Arp2/3 and CCT complexes (Supplementary Figure 2A and **Supplementary Table 2**)

Genes (12): NPM1, DDX3Y, RPL31, HNRNPD, CPT1A, SND1, RPL29, GTF3C4, UBTF, LRPPRC, RPL7A, DNM2
Column: oncotarget-08-77061-s003.xlsx-Cellular_Components-Unnamed_165
Caption: replication fork and the cytoskeletal regulatory Arp2/3 and CCT complexes (Supplementary Figure 2A and **Supplementary Table 2**)

Genes (11): RPL4, HDLBP, RPL5, RPL3, YWHAG, PYM1, BUB3, RPL34, RPL28, NPM1, RPL23
Column: oncotarget-08-77061-s003.xlsx-Cellular_Components-Unnamed_166
Caption: replication fork and the cytoskeletal regulatory Arp2/3 and CCT complexes (Supplementary Figure 2A and **Supplementary Table 2**)

Genes (11): ACTL6A, HNRNPC, CPOX, CNBP, RPL7A, HNRNPD, RPL29, FEN1, PSMD12, UBTF, RPL3
Column: oncotarget-08-77061-s003.xlsx-Cellular_Components-Unnamed_167
Caption: replication fork and the cytoskeletal regulatory Arp2/3 and CCT complexes (Supplementary Figure 2A and **Supplementary Table 2**)

Genes (11): RPL23, HMGB2, ILF2, RPL4, CKAP5, HSP90B1, DNAJC2, GEMIN7, ACTB, RPL5, HNRNPD
Column: oncotarget-08-77061-s003.xlsx-Cellular_Components-Unnamed_168
Caption: replication fork and the cytoskeletal regulatory Arp2/3 and CCT complexes (Supplementary Figure 2A and **Supplementary Table 2**)

Genes (11): HNRNPC, APEX1, YWHAG, GLUD1, MSH6, RPL5, PSMD12, RPL10A, RPL23A, RPL22, RPS27A
Column: oncotarget-08-77061-s003.xlsx-Cellular_Components-Unnamed_169
Caption: replication fork and the cytoskeletal regulatory Arp2/3 and CCT complexes (Supplementary Figure 2A and **Supplementary Table 2**)

Genes (11): KCMF1, RPL10A, RPL23, SSB, HNRNPUL1, PNPT1, GTF3C4, HNRNPC, CKAP5, RPL36AL, SSRP1
Column: oncotarget-08-77061-s003.xlsx-Cellular_Components-Unnamed_170
Caption: replication fork and the cytoskeletal regulatory Arp2/3 and CCT complexes (Supplementary Figure 2A and **Supplementary Table 2**)

Genes (10): RPL35A, SFPQ, NUP153, PPIB, HNRNPC, EWSR1, BUB3, RPL13A, RPL23A, ILF2
Column: oncotarget-08-77061-s003.xlsx-Cellular_Components-Unnamed_171
Caption: replication fork and the cytoskeletal regulatory Arp2/3 and CCT complexes (Supplementary Figure 2A and **Supplementary Table 2**)

Genes (10): SMARCC2, EWSR1, ACTB, STIP1, RPL22, SSB, TCP1, EEF1A2, ACTN4, RPL21
Column: oncotarget-08-77061-s003.xlsx-Cellular_Components-Unnamed_172
Caption: replication fork and the cytoskeletal regulatory Arp2/3 and CCT complexes (Supplementary Figure 2A and **Supplementary Table 2**)

Genes (11): EEF1A2, HNRNPL, MSH6, DNMT1, PPIB, DNM2, SNRPN, SSB, PDS5A, RPL21, HNRNPUL1
Column: oncotarget-08-77061-s003.xlsx-Cellular_Components-Unnamed_173
Caption: replication fork and the cytoskeletal regulatory Arp2/3 and CCT complexes (Supplementary Figure 2A and **Supplementary Table 2**)

Genes (11): EIF3D, NUP153, NCBP2, PPIB, SMARCC2, SPTAN1, HNRNPA2B1, SFPQ, SSB, TRIM28, DNAJB1
Column: oncotarget-08-77061-s003.xlsx-Cellular_Components-Unnamed_174
Caption: replication fork and the cytoskeletal regulatory Arp2/3 and CCT complexes (Supplementary Figure 2A and **Supplementary Table 2**)

Genes (10): TCP1, HNRNPH1, HNRNPK, PPIB, STK38, ACTN1, RPL21, PSMC4, DNMT1, YWHAB
Column: oncotarget-08-77061-s003.xlsx-Cellular_Components-Unnamed_175
Caption: replication fork and the cytoskeletal regulatory Arp2/3 and CCT complexes (Supplementary Figure 2A and **Supplementary Table 2**)

Genes (10): HP1BP3, SMARCC2, DNM2, SNRPD1, HNRNPR, PSMC4, RPL24, YWHAB, DNAJB1, PSMB1
Column: oncotarget-08-77061-s003.xlsx-Cellular_Components-Unnamed_176
Caption: replication fork and the cytoskeletal regulatory Arp2/3 and CCT complexes (Supplementary Figure 2A and **Supplementary Table 2**)

Genes (10): NCBP2, RPL26, PSMC1, EIF5B, TRIM25, SMARCC2, HNRNPH1, ARPC3, HNRNPU, LYAR
Column: oncotarget-08-77061-s003.xlsx-Cellular_Components-Unnamed_177
Caption: replication fork and the cytoskeletal regulatory Arp2/3 and CCT complexes (Supplementary Figure 2A and **Supplementary Table 2**)

Genes (10): PSMC1, ILF3, STK38, DNMT1, SNRPD2, RPS2, HP1BP3, RPL7, RPL27, MRTO4
Column: oncotarget-08-77061-s003.xlsx-Cellular_Components-Unnamed_178
Caption: replication fork and the cytoskeletal regulatory Arp2/3 and CCT complexes (Supplementary Figure 2A and **Supplementary Table 2**)

Genes (10): DNAJB1, LYAR, ILF3, MRGBP, RPL6, SNRPD1, TOP1, DNMT1, PSMA2, RPS3
Column: oncotarget-08-77061-s003.xlsx-Cellular_Components-Unnamed_179
Caption: replication fork and the cytoskeletal regulatory Arp2/3 and CCT complexes (Supplementary Figure 2A and **Supplementary Table 2**)

Genes (10): RPL9, SBDS, DNAJB1, RPL24, EIF5B, SND1, RPS2, HNRNPH1, PSMA1, SMC4
Column: oncotarget-08-77061-s003.xlsx-Cellular_Components-Unnamed_180
Caption: replication fork and the cytoskeletal regulatory Arp2/3 and CCT complexes (Supplementary Figure 2A and **Supplementary Table 2**)

Genes (10): UBTF, HSP90AB1, RPS3A, SNRPD2, PYM1, HNRNPH1, RPS3, ARPC1B, ACLY, HNRNPF
Column: oncotarget-08-77061-s003.xlsx-Cellular_Components-Unnamed_181
Caption: replication fork and the cytoskeletal regulatory Arp2/3 and CCT complexes (Supplementary Figure 2A and **Supplementary Table 2**)

Genes (10): TOP1, DDX3Y, HSP90AB1, RPL23, MRGBP, CPOX, HP1BP3, FTSJ3, SBDS, PA2G4
Column: oncotarget-08-77061-s003.xlsx-Cellular_Components-Unnamed_182
Caption: replication fork and the cytoskeletal regulatory Arp2/3 and CCT complexes (Supplementary Figure 2A and **Supplementary Table 2**)

Genes (10): SND1, LYAR, EIF1, TRIM33, ILF2, RPS3A, HP1BP3, KIF11, RPL28, NPM1
Column: oncotarget-08-77061-s003.xlsx-Cellular_Components-Unnamed_183
Caption: replication fork and the cytoskeletal regulatory Arp2/3 and CCT complexes (Supplementary Figure 2A and **Supplementary Table 2**)

Genes (10): FTSJ3, LYAR, HNRNPUL1, DNAJC2, PSMA4, SMC4, PYM1, RPS4X, DEK, RPL8
Column: oncotarget-08-77061-s003.xlsx-Cellular_Components-Unnamed_184
Caption: replication fork and the cytoskeletal regulatory Arp2/3 and CCT complexes (Supplementary Figure 2A and **Supplementary Table 2**)

Genes (10): DEK, CPOX, RPL29, MCM3, RPS27A, SFPQ, RPS2, RPL3, KIF11, SNRPA
Column: oncotarget-08-77061-s003.xlsx-Cellular_Components-Unnamed_185
Caption: replication fork and the cytoskeletal regulatory Arp2/3 and CCT complexes (Supplementary Figure 2A and **Supplementary Table 2**)

Genes (10): NUCLEOLIN, RPS4X, EDF1, RPL36AL, PSPC1, ILF2, RPS2, ZNF207, EIF1, HNRNPD
Column: oncotarget-08-77061-s003.xlsx-Cellular_Components-Unnamed_186
Caption: replication fork and the cytoskeletal regulatory Arp2/3 and CCT complexes (Supplementary Figure 2A and **Supplementary Table 2**)

Genes (9): RPL5, DNAJC2, ZNF207, RPS3, MVK, MCM4, PSMD12, RPL35A, MCM3
Column: oncotarget-08-77061-s003.xlsx-Cellular_Components-Unnamed_187
Caption: replication fork and the cytoskeletal regulatory Arp2/3 and CCT complexes (Supplementary Figure 2A and **Supplementary Table 2**)

Genes (9): MCM5, NUCLEOLIN, RPS3, RPL7A, FUBP1, RPS27A, RPL23, AKAP8, ACTN4
Column: oncotarget-08-77061-s003.xlsx-Cellular_Components-Unnamed_188
Caption: replication fork and the cytoskeletal regulatory Arp2/3 and CCT complexes (Supplementary Figure 2A and **Supplementary Table 2**)

Genes (9): RPL13A, EML4, FUBP1, SNRPE, RPL36AL, SBDS, MCM4, SNRPN, RPL4
Column: oncotarget-08-77061-s003.xlsx-Cellular_Components-Unnamed_189
Caption: replication fork and the cytoskeletal regulatory Arp2/3 and CCT complexes (Supplementary Figure 2A and **Supplementary Table 2**)

Genes (9): PRMT1, SBDS, MCM5, ARCN1, LRPPRC, RPL35A, RPL10A, HNRNPUL1, HNRNPA2B1
Column: oncotarget-08-77061-s003.xlsx-Cellular_Components-Unnamed_190
Caption: replication fork and the cytoskeletal regulatory Arp2/3 and CCT complexes (Supplementary Figure 2A and **Supplementary Table 2**)

Genes (9): PRMT1, RPS3A, EWSR1, HMGB1, ACTN1, PPP4R2, ACTN4, RPL22, EML4
Column: oncotarget-08-77061-s003.xlsx-Cellular_Components-Unnamed_191
Caption: replication fork and the cytoskeletal regulatory Arp2/3 and CCT complexes (Supplementary Figure 2A and **Supplementary Table 2**)

Genes (9): CKAP5, MGMT, EEF2, SNRPN, HDLBP, RPS3A, PAK4, ARCN1, RPL21
Column: oncotarget-08-77061-s003.xlsx-Cellular_Components-Unnamed_192
Caption: replication fork and the cytoskeletal regulatory Arp2/3 and CCT complexes (Supplementary Figure 2A and **Supplementary Table 2**)

Genes (9): PAK4, RPS15A, PCBP2, HNRNPR, PPP4R2, EEF1A2, DNM2, CNBP, HNRNPA2B1
Column: oncotarget-08-77061-s003.xlsx-Cellular_Components-Unnamed_193
Caption: replication fork and the cytoskeletal regulatory Arp2/3 and CCT complexes (Supplementary Figure 2A and **Supplementary Table 2**)

Genes (8): PRKDC, HNRNPU, HMGB2, FTSJ3, PCBP2, ACTN1, MGMT, RPL23A
Column: oncotarget-08-77061-s003.xlsx-Cellular_Components-Unnamed_194
Caption: replication fork and the cytoskeletal regulatory Arp2/3 and CCT complexes (Supplementary Figure 2A and **Supplementary Table 2**)

Genes (8): FTSJ3, KHDRBS1, RPS15A, EEF2, SSB, MRTO4, GLUD1, RPA1
Column: oncotarget-08-77061-s003.xlsx-Cellular_Components-Unnamed_195
Caption: replication fork and the cytoskeletal regulatory Arp2/3 and CCT complexes (Supplementary Figure 2A and **Supplementary Table 2**)

Genes (8): PRKDC, APEX1, PSMA2, HNRNPR, CORO1B, KHDRBS1, KIF11, SNRPB2
Column: oncotarget-08-77061-s003.xlsx-Cellular_Components-Unnamed_196
Caption: replication fork and the cytoskeletal regulatory Arp2/3 and CCT complexes (Supplementary Figure 2A and **Supplementary Table 2**)

Genes (8): PSMA1, PNPT1, HNRNPU, KIF11, NMT1, GEMIN7, RPA1, G3BP1
Column: oncotarget-08-77061-s003.xlsx-Cellular_Components-Unnamed_197
Caption: replication fork and the cytoskeletal regulatory Arp2/3 and CCT complexes (Supplementary Figure 2A and **Supplementary Table 2**)

Genes (8): G3BP1, PSMC4, STIP1, GTF3C4, ARPC1B, GEMIN7, MCM3, MRTO4
Column: oncotarget-08-77061-s003.xlsx-Cellular_Components-Unnamed_198
Caption: replication fork and the cytoskeletal regulatory Arp2/3 and CCT complexes (Supplementary Figure 2A and **Supplementary Table 2**)

Genes (7): PPIB, ACTB, MCM4, PA2G4, APEX1, PSMA2, MCM3
Column: oncotarget-08-77061-s003.xlsx-Cellular_Components-Unnamed_199
Caption: replication fork and the cytoskeletal regulatory Arp2/3 and CCT complexes (Supplementary Figure 2A and **Supplementary Table 2**)

Genes (8): NUCLEOLIN, SYCP2, ARPC1B, TRIM33, MSH6, GTF3C4, MCM4, PSMC1
Column: oncotarget-08-77061-s003.xlsx-Cellular_Components-Unnamed_200
Caption: replication fork and the cytoskeletal regulatory Arp2/3 and CCT complexes (Supplementary Figure 2A and **Supplementary Table 2**)

Genes (8): PSMA1, HNRNPL, RPL37A, ACTB, NUCLEOLIN, MCM5, PSMA4, NUP153
Column: oncotarget-08-77061-s003.xlsx-Cellular_Components-Unnamed_201
Caption: replication fork and the cytoskeletal regulatory Arp2/3 and CCT complexes (Supplementary Figure 2A and **Supplementary Table 2**)

Genes (8): MSH6, ARCN1, TCP1, HNRNPK, PA2G4, EDF1, MCM5, DNAJB1
Column: oncotarget-08-77061-s003.xlsx-Cellular_Components-Unnamed_202
Caption: replication fork and the cytoskeletal regulatory Arp2/3 and CCT complexes (Supplementary Figure 2A and **Supplementary Table 2**)

Genes (8): HNRNPH1, TRIM33, MGMT, NUP153, MRGBP, SNRPA, RPL7, ARCN1
Column: oncotarget-08-77061-s003.xlsx-Cellular_Components-Unnamed_203
Caption: replication fork and the cytoskeletal regulatory Arp2/3 and CCT complexes (Supplementary Figure 2A and **Supplementary Table 2**)

Genes (8): FKBP3, TCP1, PSMA4, SMC4, MGMT, HSP90AB1, MVK, ARPC3
Column: oncotarget-08-77061-s003.xlsx-Cellular_Components-Unnamed_204
Caption: replication fork and the cytoskeletal regulatory Arp2/3 and CCT complexes (Supplementary Figure 2A and **Supplementary Table 2**)

Genes (8): PRKDC, PSMB1, RPS2, MRGBP, FKBP3, EDF1, AKAP8, HSP90B1
Column: oncotarget-08-77061-s003.xlsx-Cellular_Components-Unnamed_205
Caption: replication fork and the cytoskeletal regulatory Arp2/3 and CCT complexes (Supplementary Figure 2A and **Supplementary Table 2**)

Genes (8): PRKDC, RPL13A, RPL6, SNRPE, RPA1, SNRPA, SMC4, RPS3
Column: oncotarget-08-77061-s003.xlsx-Cellular_Components-Unnamed_206
Caption: replication fork and the cytoskeletal regulatory Arp2/3 and CCT complexes (Supplementary Figure 2A and **Supplementary Table 2**)

Genes (8): RPA1, MVK, PSPC1, HSP90B1, PRMT1, LRPPRC, HNRNPF, GEMIN7
Column: oncotarget-08-77061-s003.xlsx-Cellular_Components-Unnamed_207
Caption: replication fork and the cytoskeletal regulatory Arp2/3 and CCT complexes (Supplementary Figure 2A and **Supplementary Table 2**)

Genes (8): RPL13A, HMGB1, RPL9, SPTAN1, APEX1, GEMIN7, AKAP8, SBDS
Column: oncotarget-08-77061-s003.xlsx-Cellular_Components-Unnamed_208
Caption: replication fork and the cytoskeletal regulatory Arp2/3 and CCT complexes (Supplementary Figure 2A and **Supplementary Table 2**)

Genes (7): HMGB2, PSPC1, APEX1, RPS3A, SNRPE, GTF3C4, RPL8
Column: oncotarget-08-77061-s003.xlsx-Cellular_Components-Unnamed_209
Caption: replication fork and the cytoskeletal regulatory Arp2/3 and CCT complexes (Supplementary Figure 2A and **Supplementary Table 2**)

Genes (7): ACTB, GTF3C4, PAK4, SPTAN1, LRPPRC, CNBP, NPM1
Column: oncotarget-08-77061-s003.xlsx-Cellular_Components-Unnamed_210
Caption: replication fork and the cytoskeletal regulatory Arp2/3 and CCT complexes (Supplementary Figure 2A and **Supplementary Table 2**)

Genes (6): DDX3Y, HMGB1, TPP2, MSH6, HDLBP, ACTB
Column: oncotarget-08-77061-s003.xlsx-Cellular_Components-Unnamed_211
Caption: replication fork and the cytoskeletal regulatory Arp2/3 and CCT complexes (Supplementary Figure 2A and **Supplementary Table 2**)

Genes (6): PCBP2, HMGB2, MSH6, NUP153, GLUD1, HNRNPD
Column: oncotarget-08-77061-s003.xlsx-Cellular_Components-Unnamed_212
Caption: replication fork and the cytoskeletal regulatory Arp2/3 and CCT complexes (Supplementary Figure 2A and **Supplementary Table 2**)

Genes (6): NUP153, G3BP1, TCP1, RPL3, CNBP, PNPT1
Column: oncotarget-08-77061-s003.xlsx-Cellular_Components-Unnamed_213
Caption: replication fork and the cytoskeletal regulatory Arp2/3 and CCT complexes (Supplementary Figure 2A and **Supplementary Table 2**)

Genes (6): TCP1, SNRPB2, HDLBP, RPL5, PFKM, MRGBP
Column: oncotarget-08-77061-s003.xlsx-Cellular_Components-Unnamed_214
Caption: replication fork and the cytoskeletal regulatory Arp2/3 and CCT complexes (Supplementary Figure 2A and **Supplementary Table 2**)

Genes (6): HNRNPC, MCM3, MRGBP, SMC4, GLUD1, STIP1
Column: oncotarget-08-77061-s003.xlsx-Cellular_Components-Unnamed_215
Caption: replication fork and the cytoskeletal regulatory Arp2/3 and CCT complexes (Supplementary Figure 2A and **Supplementary Table 2**)

Genes (5): HSP90B1, PNPT1, RPL10A, RPS4X, SMC4
Column: oncotarget-08-77061-s003.xlsx-Cellular_Components-Unnamed_216
Caption: replication fork and the cytoskeletal regulatory Arp2/3 and CCT complexes (Supplementary Figure 2A and **Supplementary Table 2**)

Genes (6): HSP90B1, RPL4, SNRPB2, NUCLEOLIN, PSPC1, SYCP2
Column: oncotarget-08-77061-s003.xlsx-Cellular_Components-Unnamed_217
Caption: replication fork and the cytoskeletal regulatory Arp2/3 and CCT complexes (Supplementary Figure 2A and **Supplementary Table 2**)

Genes (5): STIP1, EML4, PSPC1, RPL7A, HNRNPL
Column: oncotarget-08-77061-s003.xlsx-Cellular_Components-Unnamed_218
Caption: replication fork and the cytoskeletal regulatory Arp2/3 and CCT complexes (Supplementary Figure 2A and **Supplementary Table 2**)

Paper: PMC5652764 (part 3 of 3)
